Paper: PMC10665195
Gene lists read by software from the paper's tables and supplementary files (Rummagene). Names were converted to human gene symbols, whatever the organism studied; row order is not kept.

Column: 41586_2023_6706_MOESM3_ESM.xlsx-PDX-Gene
Caption: T cells by performing MHC capture, peptide elution and liquid chromatography with tandem mass spectrometry**1**  Immunopeptidomics data for neuroblastoma PDX/CDX. Immunopeptidomics data for neuroblastoma PDX/CDX and primary patient tumours. LC–MS/MS proteomics for HLA class I peptides eluted from eight PDX/CDX and eight primary patient tumours using 1% FDR. Peptides are annotated by source protein/gene, tumour line, best predicted HLA binder based on patient HLA class I allotype and predicted binding affinity/rank
Genes (2282): PPM1B ATP9B SPAST SLC5A3 LAMA1 TMEM201 BHLHA15 BBS2 POLR2A LTAP1 HSPA1B ACE DST TRIM56 WDR12 WDR43 KLHDC3 VPS13D ROR1 ATP5PD NCAPD2 ENAH PNP RPS17 TXNDC5 NDUFAF2 BLTP2 TUBB3 SMIM20 AP2B1 NUP37 TAF15 WDR18 SLC23A2 RPL7A NEDD9 UQCRQ AMOTL1 FIGNL1 STX1B TMEM167A SWI5 KLHL17 VPS13C NUDT12 OGDH TMX2 HLA-DOA BICD2 PIK3R2 SNRPE DHRS7B LBR ECPAS MRPL45 KDM5B CAPRIN1 KPNA2 SOX9 MAP1B GPS1 CD2BP2 FAU TRPC4AP VPS39 UPP2 GCN1 ETFA SQLE WDR36 IGF2BP3 ITM2C KLHL27 LRIG3 IQGAP1 GLRX3 SNRPB FUBP3 UTP25 MCM2 CFAP97 SGTA FLNA YME1L1 DNAAF5 SF3A2 LIPF CAMK1 CS TMOD1 BCKDHA CCT6A ITPKC FERRY3 LIX1L SLC7A1 SPG11 HSD17B10 DMTN PRDX2 VPS26A HJURP EXOC5 PRCC MOAP1 TUSC3 PUM2 WASL MED13 SDF2 USP34 NUP54 ARPC3 LIMA1 PARP12 CDC123 ZNF598 CCDC121 ATP5F1D TNPO3 NID1 RTN4 RIMKLB CUL1 YWHAE NDUFA9 SUPT6H SKP2 PPIH MAPT RER1 RFWD3 TRIOBP EFTUD2 AP2A1 GDI1 PIGT USP22 RPL21 VPS35 DERL2 DENND5A SF3B5 PTBP1 KARS1 S1PR4 CMTR1 AS3MT U2AF2 ECD ATP5PB ATXN10 DYNLRB1 UQCR10 IPMK SEC16A CTSA GFRA2 TNRC6A ACACB STAT6 AK4 PWP1 CFAP20 SNRPF VPS36 MTCH1 ELAPOR2 NONO FANCI CSMD1 FBXO3 HSPH1 GABPB1 ZMYM4 RBM14 SND1 IDH2 TSTD1 WNT5A TRIO CDK6 HSPD1 ADCYAP1 UPF2 UAP1L1 CCT5 PCMT1 DERL1 LCMT2 AGL CRYZ TSPYL1 FASN MRPS25 FOXC1 CARM1 OR10AC1 KLHL12 COG5 HBD TAF13 LRRN1 ACAP2 RAE1 AP3B2 FN3KRP KAT2A ABCB8 DDB1 TMEM181 DOCK6 CASP14 NGLY1 SLC35E3 ARHGAP26 RALGAPB APEH ELOVL5 TBK1 SDR42E1 DCTN2 GDAP1 SYNGR2 PHF10 SLC25A3 DLD EIF1AY KIF3B ARL6 SRSF5 MRPL43 MT-ATP8 SLC52A1 YBX3 TRIP13 CD24 ORMDL2 BRD2 GFRA3 HS2ST1 ACAT1 DNAJC15 COX7B MBP GNPDA2 AKAP8L ATP6V1D CAD SETX NUP42 NDUFC2 HUWE1 SRSF10 SNAPC1 VASP ASB1 PCNP PRR11 BBS10 ELAVL1 INIP ALG10 IDH1 RPS19 PTPA SIAH2 NDUFA3 CTH UQCR11 NUDC BCAR1 RICTOR LAMTOR3 PRDX3 GBA2 BTBD3 TFG EEF1A2 DPM3 TUBG1 COPA ATP5MJ HNRNPU DNAJC7 EPC1 RNASEH2C NASP INVS DDX5 GFM1 AZIN1 ACAD9 NT5C3A GREB1 EDEM2 DNAJA1 ABR SUB1 ATG9A RIOX2 SF3B3 EXOC2 ADAM10 HMCES DZIP3 HINT1 NAP1L1 PFDN4 SOD1 DBH BRAP TMEM132C AMY2A CCZ1B MDN1 SUFU MAD2L1 AAAS ALDOA MUC5AC RNF13 C20orf96 ATL2 RRM1 MAGED1 AQP1 COX6C DNAJB6 CARS1 CORO2A NAA25 CHM ZNF583 TF AP3S1 ERCC5 CEP41 B3GNT2 RNF40 NDUFB6 TPR TIMM10 CDK1 CREBBP MGAT5 CTSC HNRNPC OCIAD2 DOCK1 RALY EIF2S3 MARF1 RPS6KA3 CSRP2 COX8A PIK3C3 AIG1 FLAD1 PPP2R5C DYRK2 FRYL NDC1 MAP2 LRWD1 ZBTB4 MGA TRIM33 CFL1 TUBA1B GOT2 ACOT12 HNRNPA2B1 LAPTM4B PGRMC1 SET ARHGAP17 MCRS1 ARFGAP2 TNKS ACADVL MKI67 ANK1 PSMC5 SERBP1 SF3B2 SLC38A12 CTSD AQR PUM1 MTCL2 GRAMD1A FMNL3 NUDT22 CTDSPL2 PANK1 NMT1 POLR2H NTMT1 LRRC47 METTL14 HDGFL2 ATPAF1 CEP85 PSMB6 RPP30 KIAA0825 ARPC1A OGT HSPBP1 DDX6 SFPQ MT-ND1 EIF6 SHQ1 SNRPG ENO2 TRAPPC1 PSMD11 CNTN1 FBXO38 UCHL5 SLC26A2 POLDIP3 TSLIG3B ASNS FADS2 MRPL17 GON4L TAP2 CYTH2 OS9 AGR2 ADPGK CYP2F1 RAB7A ACAT2 BLM MAPKAPK2 LDOC1 SEL1L FRG2C RPL3 TRIM44 AIDA ARPC5 NCAPH2 H2AC14 ATP5F1B DDX60L SYTL4 HRNR PPP6C MBLAC2 DPYD ACBD3 CHRNA3 DNAJC16 TLN1 EXOC7 GNAS MT-CYB DYNLL1 C2CD5 DMKN SPCS1 NCAPH MTHFD2 CCNE2 GSTM1 RIOK1 SLC25A5 POLE DBR1 NR2C1 SSBP1 ATP5MG CYFIP1 SLC30A6 TGM3 CEPT1 EMC1 NFIL3 DNM1L YJU2B MTLN PRELP EEF1B2 HNRNPR HNRNPD NUDCD3 ZBTB5 TTLL12 SRP14 PI4KA PFKFB3 SNW1 PLD3 ATP6V1G2 ACTR1A AKAP1 BLMH S100A10 MEST ECH1 SERPINA1 SPARC SNX18 CHCHD6 EIF1 PSMB5 CLCC1 VCL IGFBPL1 SPATC1L CNOT2 CALM3 PSEN1 PICALM RCC2 EDRF1 ZMYM2 EFCAB11 TST PCDHB5 TFIP11 SREK1 KIF18B HLTF RNFT1 CIRBP TLN2 EDC3 OGFOD1 LARP4 GARNL3 EIF4E FKBP10 ILF3 UBE2K NDUFAB1 DDX20 AP3D1 ERI2 RNF8 TRAPPC13 TAT IFT38 ADD3 BLTP1 MAPK8IP3 S100A8 DPYSL5 ERCC8 TMBIM4 HNRNPM HEATR1 GPAM PHIP BMS1 COQ10A MRPL14 DAPK3 NDUFS2 TRIM13 SNX14 SCCPDH LIG1 CDC16 GBP7 B4GALT5 LAMTOR2 KLHL13 URB1 XPO6 HIGD1A USP9X TPM1 ZNF24 RMDN1 MPC2 SMU1 ROCK1 TIMM9 APPBP2 HLA-DRA RCN2 CDC45 PRDX5 DDT RIF1 C1QC POLR1B CFAP36 C3 HLA-DRB1 RCN1 ZKSCAN5 PGRMC2 DHPS KIF2C AHR MAP7D3 EEF1A1 KTN1 PAM16 SRSF11 TMEM126B ZNF292 GYPA AKR7A3 GEN1 DNAJB11 TCF3 POLH KIF7 PLEKHG4 CRABP1 MLLT11 H1-10 KIF26B SMC3 DAD1 ZNF383 MBTPS2 MACO1 AOC3 DCUN1D5 NDUFB9 SETD6 NOLC1 PRKG1 PPP2R5A PMM1 TRAPPC9 RAN PLS1 DTD1 CSTB TRABD AP2M1 PTGES2 RAD21 UNC119B FSCN1 TMEM141 APOO NREP SIRAL2 KICS2 EP300 SUGP1 TXNL4B PCBD1 FTSJ1 FAHD1 FEN1 FKBP9 HSPB1 TAF5 RHOBTB3 EEF1AKMT1 MVP COL1A2 SLC1A2 FZD2 KGD4 POLA1 VCP TMED10 GSTP1 TMEM106B COX5A EIF2AK3 MTA1 SZT2 MRI1 ATP6V1A ANP32B CNN3 AAGAB KLHL11 TFRC SMG1 PAM ATXN2L KBTBD6 NBAS EIF3F OVCA2 RPL14 MYH9 MEIS1 ZFR CPSF1 WDR35 MAK16 ITGAV LRRC59 NHERF1 SNRNP200 ACTN1 SCN9A RPL35A POLR3C LARP4B STRAP TFPI2 CBLN1 CAVIN1 TUBB2A OSMR SRP68 COPB2 SBSN CSTF1 PPIA RPA1 RPS18 CPSF7 PLOD1 INTS13 HNRNPH1 XPO1 TK1 PLEC LGALS1 RAPGEF6 PCSK2 ARHGDIA MAF1 ETNK1 CISD2 TXNDC16 HS6ST2 UBXN6 POLR1A MYL11 CLUH ACTR2 PNKP CCDC86 IKZF3 RPS4X BOD1L1 HCLS1 NLN GAMT VCF1 ADSS2 ZNF724 DUSP6 KIF1B NDUFS1 FAM114A1 SNRPD3 INPPL1 MOB1B MAD1L1 ACTL6B ARHGAP24 SMARCD1 OST4 GCA CCDC93 MTR APOBEC3B MEN1 SRSF7 CELF2 HNRNPAB SEC23B CKS2 CEP57L1 IVNS1ABP ORC4 EXOC3 POLD1 GTF2F1 GLTP LUC7L2 ATRX ARHGEF10 EMC3 DDX24 LAMP1 ATP2B4 KIF23 ITM2B SCD TMEM33 DNAJC10 EIPR1 ACSL4 RPL31 ECI2 RNF139 POLR1H PRDM8 VPS8 RNF145 UFD1 NIPA2 PLCB4 RPS24 MAPK6 COG2 SNRPD1 NUP160 ADCK1 ANKRD45 LRRC8D WDR3 ASPM DNAJC8 STAT3 RBM42 GHDC SRSF1 UCK2 RNASE3 COX16 CDC73 RPS23 INA RPS21 NDUFB11 TTLL5 FGB LMNB2 ATG3 PPP1CA NIPSNAP2 SDF2L1 CDC50A BDP1 AHNAK CCNT2 TRAPPC2L GGCX SEPTIN7 RAVER2 SH3GL1 MPRIP FANCD2 CRYAB CLIC5 MMUT DNTTIP1 BTG3 COX6A1 DDX47 ARHGAP1 SLC39A8 TXLNA ALKBH2 TTI1 ZNF281 LRIG2 FRG1 DPP9 MYSM1 ATP1A1 SPCS2 PAICS RTL6 EIF2AK1 ZMYM1 SCLT1 ARMC1 ADGRL2 PPP2CB SH2B3 DYNC2H1 SELENOT DMGDH IFT122 OGFOD2 DNAJA3 PSEN2 PRMT8 EHMT2 ZMYM3 ZNF669 WDR1 GAPVD1 MRPL16 COX4I1 PEBP1 SSR2 GTF3C2 NUP107 CSTF3 CCT8 NID2 PRDX6 ARL2BP RPL23A NUS1 PARP8 TAF1 ARVCF HERC6 TENT2 WDR33 BNIP3 PEF1 GEMIN5 SKP1 ENO1 KDELR2 TMEM131L HIGD2A THOC2 RNF103 PSMD14 NFE2L1 MAN1B1 CNDP2 PRXL2C ABCC3 DNMT1 MDH1 BCAS2 PACS1 CISD1 HSPG2 BAG6 PFAS ADAR RBBP4 DCD RNF126 GDPD3 KDM5C RPUSD2 PYCR1 INTS14 ORC5 STRIP1 GPATCH4 SNRPC VMP1 ADAMTS9 XRN1 HNRNPA0 STIP1 EIF2D DSTN USP7 IFT56 NEMF TSEN34 ABHD11 SRSF6 KCTD3 UBAP2L ADH1B ST13 HIKESHI RPL22L1 SNRPA1 FGG RARS1 ZC3H14 KEAP1 APBA1 AARS1 VIM GSN VCAN RPL13A CTBP1 EIF3CL SPTBN2 SERPINF2 FNBP4 DBN1 UBE3A GUCY1B1 TMBIM6 MARCHF5 FARSA FGA ZNF593 PMPCA NOM1 PCM1 GNL3L RPL7 EXD2 CAP1 DDX60 PHB1 PHF21B RNASEK PABPC5 MARK3 ARL6IP4 CNN1 PTCHD1 RPL4 SLC25A6 GKN1 PSMC4 TCAF1 MIEF1 SGSM2 MYO5A PAPOLA FAR2 ATP5F1E TXN TARDBP MPV17L2 RRBP1 MYO1C PCLO NUDT21 DPY30 KHK MATR3 TSLIG1 GNB2 UBR2 VPS4B PIGO PLIN2 CDC25B CPNE7 COASY BCLAF1 RPN2 RPL26 C19orf44 CEP89 GLUL CPNE3 RPP21 ELOVL1 MFN2 IFT52 EIF2A PRMT5 NANS EIF3J LONP2 G2E3 RAB13 MCM3 WDR11 WDR5 KRT14 TTC13 WRN CHERP EARS2 SLC39A4 MIF RNF25 ARHGEF12 PSMD12 PSMD2 LRRC42 PRXL2A HMOX1 ABCE1 STOML2 CKB KIF11 ATP1A3 G3BP1 CORO1A SLC6A6 WDR83 AHCTF1 KIF21A MCM5 NIPBL RPSA MAOA P3H1 RRP1B RPTOR POLR2B DMWD LIG3 FLII SLC27A4 ALB PPIL4 MARS1 RPL38 SLX4IP DOCK7 KLHL20 HSP90AB1 LPAR1 NDUFB10 TDG TNIP1 PURA H2AZ1 ARAP3 WDR77 ARID2 TFEB TNIK SLC4A7 UBAP2 DSG1 SMC4 BRIX1 DKC1 YARS1 UNC93B1 SNX3 AIRIM ERO1A HADHB DHX36 PKM PTBP3 PA2G4 PEA15 WDR82 GNAI2 CHAF1A ATP5MC3 KRT18 SNTB1 SP140L ZNF529 ZMYND8 PSIP1 GGH MCC ACSL3 CYP51A1 SLC35H1 ABCF3 DCTN5 FBXL4 DCAF13 SMIM11 CHTOP INTS1 NUP93 IGF2 DDX51 CTDSPL PWP2 APOA2 CD74 RANBP3 CDV3 PSME1 RANBP1 TUBB TTL KLHL2 FBRSL1 SMCHD1 DDX18 ZBTB38 ATP5F1C SF3B1 MANEA GAB2 HNRNPA1 PLPPR5 PTPN23 PIK3R4 BIRC6 HPX ZNF543 RPL13 AGO2 TPI1 WDFY1 UBL5 CDSN SRRM2 ATAD1 CCND1 LTN1 ZFP36L1 ELP1 ZCCHC14 ZFYVE26 PDGFRA SPOPL TRIM27 DGKZ HMGCR IPO4 RFC2 CDC27 RPL7L1 GALNT10 NDUFS4 FBXO22 MYH1 WASHC5 PPIP5K2 DHX30 ARFGAP3 CEP20 G3BP2 TMOD2 LIMS1 SNRPA POLD3 PRPH PTRH2 NME1 INPP5B MUL1 ABCF2 GLMN METTL8 NT5E ACO1 SF3B6 DLGAP4 ENDOD1 CD109 PCYOX1 RBMX HNRNPH3 HNRNPDL ANKZF1 EIF3G AMOT SYF2 ATP10D TTI2 RSL1D1 SNRK OPN3 DIS3L NYNRIN TUFM PGD SMG8 DNM3 GPN3 RPL18 PLXNB2 ASTN2 PGA4 SCG5 NIT1 MROH1 GART UBQLN1 TENM4 ATP6V0C MORF4L1 TNNT1 BTF3L4 RUVBL2 MRTO4 SMARCAD1 FKBP1A ATP5F1A WBP2 NEU3 ADAM11 NUP205 SLC26A6 HECTD3 MARCHF6 RCN3 PARP14 MARCKS VPS37B EIF3E SPTLC2 SNX8 CLPB RPS15A CTR9 B2M PIAS2 SMUG1 ATP11B TAPT1 PM20D2 CAMK2A DDOST TMEM59 BUB3 AHCYL1 DHX15 PPP1R12A NOP16 TMEM128 ATF7IP CYB5R1 APOA1 PAH TNPO1 AIP RPLP0 PGM5 PSMD3 UTP18 FSAF1 PHPT1 MYL12B OSTF1 MRPL48 FLG2 TMT1A OAS3 PALLD PIAS3 MAVS CSNK2B SGCE CENPF CHMP5 PFDN5 FDFT1 MGST3 MYLK STRN UBR4 FAM3C USP16 GYS1 S100A9 MTOR UBR7 DDX1 PGK1 MATCAP1 IREB2 GET3 ILK BZW2 SNX7 IRF2 MCTS1 MARCHF7 SMC2 PDIA3 FRMD6 GHITM MRPL21 HPS5 BICD1 FBXL19 DHX32 EIF3L POLR2L TRRAP NACA BOP1 PLS3 GAR1 CEP192 SRRD SCP2 TMEM185A DNAJA2 ACO2 HEXB PSMB2 COL1A1 USP8 STMP1 LARS1 NF1 NRDC PHKG2 NPY CHD1L TSG101 COXFA4 KHSRP LSM5 DSC1 P3H4 RAC3 CSTA ZC3H6 MAP9 KRTCAP2 KLHL15 RTL8C DCLRE1A ZDHHC9 BAZ1A TMEM50A BUB1 PPM1D ATP6V0D1 MYADM KLHL42 SSR1 SATB2 RBM4 SLC38A3 NELFE TGFB3 CA8 MAGT1 NHP2 RPL23 TIGD6 RANGAP1 XRCC5 FTL GAB1 BRD4 KMT2B GEMIN8 ENTPD1 NDUFAF3 RPL17 RPA2 PIK3R1 IFT70A NOL9 NDUFS8 CA2 DPP7 ITFG1 PUSL1 TOR1B TIMMDC1 EIF2S1 LSS LGALS3BP HNRNPK PUF60 DHX9 CARNMT1 EHD2 PPM1G ERGIC3 NOB1 EIF2AK2 ITPR1 EIF5A PRPF19 CYRIB COX7C GTPBP10 MSH2 COL12A1 CSDE1 SIAH1 COL6A3 LGALS3 RUFY1 CAPZA2 TGDS HLA-A DNPEP PSMC1 MYL6B TTR DES COMMD2 RNPEP UGP2 DHX37 DYNC2I2 AMZ2 COG1 KANK2 KLHL22 EEF2 RPL8 THEM6 SNRNP40 MSI1 CIZ1 LCP1 WASF3 TTLL4 CNTNAP2 DUSP5 MSMO1 EZR PTPN14 KIRREL1 RPL27 EIF4E2 NOP14 KLHL24 SLCO3A1 WDR26 SDHC TECR POFUT1 STT3A BRWD1 TMEM35B EIF2B3 HLA-C NIBAN2 DTX3L DPY19L4 RPL29 MGST1 RBMS1 MT-CO3 HNRNPL DNAJC19 PREPL GKN2 DYNC1I2 CPT1C MAP3K5 THYN1 HEXD EXOC6B SRSF3 DCLRE1B RBBP7 MMP2 MEPCE RAD23B MGME1 BNIP3L SEC61A1 TWIST1 USP20 MRPS33 STK3 HBB EFEMP2 RPS9 STXBP1 TOMM70 ACLY RPS29 CRY2 PCBP2 TM9SF3 BCAS3 TCP1 PTPMT1 MYH11 PLAA SBF2 CLIC1 PKN2 NSD2 PRORP FLNC SLC25A1 S100A11 THOP1 RDX PPP3R1 SUMF1 NAP1L4 BBS4 RRP12 CEP44 CLPTM1 KCTD16 HSPA5 NDUFS7 JAK1 HYOU1 MYO1B TAF1C STIM2 MORN2 ZNF3 RO60 TMEM39A P4HB TRIM28 MVB12A SNRNP27 NAPA PPA1 ATP6V1F DHCR7 NPC2 PCBP1 CEP15 DEK TMEM18 GIGYF2 PRPSAP1 DSN1 WDR24 VAC14 SREBF2 CSNK2A1 SLC2A13 RBM3 ANXA5 EIF3I CCDC59 SLC7A6 FAR1 SAR1A GTF3C1 SH3BP1 MTA3 CLEC16A SEC24D MYL6 LRPPRC RPLP2 RB1CC1 NIBAN1 PAGE2B TCF12 BFAR UROC1 FAM171B DNAH11 SMARCD2 PSAT1 ADD1 DLG3 MKS1 COPG1 COX15 C1D MRM3 UBE2I LDHA TIAL1 ORAI3 SEPTIN9 PHLDA1 SEC24C ALDH3A2 KRT1 ORC1 SGK1 SAV1 GTF3C4 SEM1 AHSA1 RHEB ARPC2 IK HAT1 LUC7L HSP90AA1 NEFM PHB2 ACTR10 DYNC1H1 AHI1 MYO6 PNN EIF3K ACOX1 RPS15 ERH SUCO VPS29 HNRNPF GMNN ZNF322 MRPS5 RPL22 CCNB1 ELAC2 CLPTM1L ANXA2 FUS CLTC GANAB SBF1 TENT4A MBNL1 SAMD4A POLR2C IDE TLR6 SHC4 METTL13 SPTAN1 GCK PRPF8 GPAT4 TAF2 SDCBP RPL28 ARHGAP18 ACTL6A SLC38A10 MIS12 UQCRC2 TENM3 NDUFB3 DRG1 POLR2D MTX1 MRPL38 CALU SERP1 METTL3 EPRS1 NME7 ANO8 CYP20A1 ALDH1A1 ACTB S100P KPNA4 SPTBN1 SVIL HPRT1 RPL30 PHGDH DLST RNASEH1 CDC14B CAND1 MDH2 RANBP9 SHKBP1 IFT172 ERCC6 ASAP1 SUMO2 SNRPD2 NOMO2 ATP5PF DDX19B CC2D2A DHDDS ZNF574 MYCBP MAP3K7 ALG12 CHGB RPS3A PLEKHA2 ABHD2 FXR1 SLC25A13 NR3C1 GNA11 UTP6 AKTIP PIP MED30 PTOV1 CFL2 MTREX KRT10 NRP1 POGZ SIRT2 ALCAM PFDN6 ERF PPWD1 PTGS1 MYH10 RILPL1 RPL15 RET HNRNPUL1 EEF1E1 BTRC BCCIP CDC25A ACTG2 ILF2 PDP1 CD99 GRB2 TMEM147 KCNN3 TMEM64 BYSL PIEZO1 SARS1 TARS1 C1QTNF5 MSH6 CCNI SUCLG2 MRPS7 PHOX2B RPS8 LAMC1 CLDND1 MAU2 ARL14EP TMX3 CCT2 KDM2A MAT2A DLK1 RBM39 PGC PTK2 RMC1 BAZ1B PSMD6 EML4 ERCC4 SF3A1 ALDH2 VIRMA PTPN2 ARHGEF1 PABPC1 EXOC4 SYP SELENOK ID4 PRRC2C DLG5 TIPARP TBL3 AVL9 SYNCRIP ATP6V1B1 PSME2 API5 GPSM2 LMOD3 ASPSCR1 TUT4 WWP2 CRYBG1 RPS5 RPS14 GARRE1 TULP4 CALD1 RPS2 NBPF1 PSMB1 IQGAP3 NEMP1 KHDC4 MSH3 HSPA9 RWDD1 RHOBTB1 JUN UMAD1 OPRL1 EXT2 CPT1A MGAT1 GTF2I NR4A2 ELP2 JAM3 SERPINH1 PRDX1 PPP4C CELF3 CORO1C NDUFS5 CNOT6 MSN UBR5 VPS45 SMARCA4 NDUFA8 ATP5MF CLTCL1 NSUN4 RNF213 GNAT3 PSMD13 MYT1 R3HDM4 TOMM20 ARL2 HSP90B1 GRINA CLINT1 CEP104 ATAT1 ATP5PO COPE PIK3C2A MRPL15 FXR2 RPF2 EMC8 INTS8 SLC5A6 EWSR1 TIMM13 MID1IP1 RAMAC CRELD1 BTBD1 MCMBP SLC8A1 PPP2R2A PPP1R21 PEG10 SELENON UEVLD GRWD1 PBRM1 PNPLA8 SCG2 ANAPC2 STAT2 GPX1 UTP20 AACS EDEM3 KAT14 DPYSL2 RPLP1 MOXD1 SFXN1 KRT9 PC C1R TTC27 ZNF354C TNC DDX3X DCAF7 FRS2 DDX10 SSR4 VMA12 CAT EIF4G1 NPR1 PASD1 MUC16 SYNE1 RPS10 RRP36 KPNA1 HPS3 ETFB NCAPD3 UFL1 UCHL1 NAMPT EEF1G CALR CRAMP1 CPNE8 TATDN1 COX7A2 GAL ATAD2 IMPDH2 SYMPK ARG1 TBX2 CLTA HSPB6 RUVBL1 PRKDC H1-5 NIPSNAP1 ASCC3 ZDHHC7 LDHB ABLIM1 CPEB4 LONP1 SEMA4C SEL1L3 DHX29 YTHDC1 PLK2 DIP2B ATIC SCO1 QTRT1 SLC5A7 QDPR CHD6 IVD BBS9 PDCD11 WDR83OS OSGIN2 KIAA1586 ATG16L1 FAM171A1 CNOT1 PARP4 NMD3 RPL5 HNRNPA3 PPARD TCF4 ARL6IP5 AP1B1 NUDCD1 PFN1 UBA1 USP24 TGS1 CCT3 CDC23 SHMT2 RTCB USP5 LPP WDR6 PSMC6 CKMT2 RPL6 S100A6 H1-0 UHMK1 EHMT1 SERPINB7 TIMM8B USP32 CNNM4 PLIN3 VAT1 VPS13A SLC71A1 APP ALYREF SYNPO2 VARS1 SLC35B1 OSBPL8 MRPS28 SLMAP IMP3 PGAM1 RINT1 HARS1 LZTR1 ATP4A LARP1 ZNF195 TPBG ZBED5 WDFY3 CCNJ FBXO11 HCFC2 GABPB2 IGFBP4 NDRG4 ERBB2 AMDHD2 HSD17B11 HELZ GOLGA2 AMD1 DHCR24 COA3 SNX4 FNTA PBK RNMT NPM1 FOXN2 HDAC2 S100A16 UTP4 XRN2 ZC2HC1A LRRC1 DDIT4 RSU1 ANKS1A AP2S1 ASAP2 WDR45 FLNB ZMPSTE24 ELAVL2 PATZ1 KNL1 CTTN NUCLEOLIN YJU2 TENT4B SH3PXD2A PLXNA1 AFG3L2 NOP56 ZFYVE16 TLR10 PARD3 EIF3A FBXO8 RTKN2 CLNS1A SLC25A19 EIF3D BAIAP2 HSPE1 FKBP4 CHST12 NUF2 ESRRA TRAM1 SHPRH PDCD6 UGGT2 THAP2 RPL10A HNRNPUL2 CD2AP CLTB PDIA6 TOMM5 TIA1 PIK3AP1 BZW1 HACD1 MKLN1 PSMB7 PSMD1 HECTD2 DHX8 HSPA8 MTMR6 RPS26 SERPINB10 PAGE5 CAPN3 SLC7A5 SMC5 UBE3C AP3B1 IGF2BP1 ASH1L ENO3 CCT7 VRK1 PAF1 ARHGEF26 PABPC4 ARHGAP5 ZMYND11 STOM WDR13 ABT1 YTHDC2 KIFAP3 HLX CAV2 CHGA SRP9 DOCK5 RGS4 TRMT10C NDUFA1 EIF4A2 JKAMP HADH KRT19 DAP3 SDHB RACK1 ECT2 FAM184A SEC13 ALG9 CEP250 PDRG1 POLR3A H2AC20 PSMD8 OCIAD1 SETDB1 ERP29 AKAP9 PRPF3 KRT8 RBM8A PRPS2 IFT74 FTH1 GAPDH RPS7 S100A4 TRAPPC5 TOR3A NXF1 ZNF416 S100A7 TAGLN DNAJB1 BTBD2 FANCM RBL2 VPS41 KCNQ5 CSRP1 HADHA CEP95 TOP3B NDUFV1 PHF8 PBX1 DCAF8 WDR7 MYLIP HDLBP CLASP1 IFIH1 POLR2E PRKAR1A MIB2 ABRACL MLEC ZNF121 NCKAP1 HCFC1 YWHAZ KRT2 SCAP IMMT ABHD17C PMF1 ACOX3 SLC25A32 GPC3 FCGBP DCTN6 NECAP2 PARD3B TENT5A SLC39A6 ASS1 YWHAG CAB39 TP53 DEGS1 FLG CWC22 IDH3B UBE2C IPO7 GDI2 MIER1 NUP43 ZW10 RPS13 IARS1 ATP6V0A2 TRAPPC3 RAD23A RPL11 IGF2BP2 UBP1 MRM2 TSPY4 R3HDM1 COX7A2L INTS7 COPS5 PBX3 RPS16 SEC31A GMPR2 SIN3A ELAVL4 CYP2D7 SHC3 NIP7 ANK2 CANX HK1 IFI30 MYL12A
